Source: Rummagene, which extracts columns of genes from supplementary tables. Genes are given as human symbols even where the study used another organism, and not in the table's order.

Genes (8): ADH5 ATP6V1B2 GBA1 ITSN1 MERTK NEK11 PLEKHB2 ZNF554
Column: nihms-2069108.nxml-Table_1-Gene_symbol; NIHMS2069108-supplement-10.xlsx-Replication-Gene_Name

Genes (107): AGFG1 ANK1 APOE ARHGAP27 BAHCC1 BTN3A1 C10orf95 C16orf46 CAST CAT CATSPERE CCSER1 CD1C CDKL5 CFAP44 CHD3 CLASRP CNTN6 COL18A1 COL4A1 CRHR1 CROCC2 DDRGK1 DGKG DUSP22 EEA1 EFCAB13 EPHA1 FBN1 GBA1 GIT2 GOLGB1 GSDME H1-3 HLA-DQA1 HSD3B7 IDH3B IRAG2 KANSL1 KNG1 KRTAP10-11 LMAN2 LRFN3 LRRK2 MAP4K4 MAPT MGMT MICALL2 MIEN1 MKS1 MMRN1 MOB4 MUC4 NLRP8 NOVA2 NOX1 NSF NYNRIN OR2A12 PARP12 PITPNM2 PLEC PLEKHM1 PLXDC1 PRC1 PSD PSG9 PTGIS PTK7 PTMS PTPA PTPN14 PXK PZP RASIP1 REXO5 RGPD4 RNH1 RS1 SARDH SCML4 SERPINA6 SNX32 SPAG7 SPPL2C STH SYCP2L SYNE2 SYTL1 TBC1D32 TEX13A TMEM175 TTK TTLL12 ULK1 UMODL1 VIT WDFY3 WDR83 XRN1 ZC2HC1C ZFP91 ZNF180 ZNF264 ZNF45 ZNF502 ZNF831
Column: NIHMS2069108-supplement-2.xlsx-ExWAS_sum_stats-Gene_Symbol; NIHMS2069108-supplement-2.xlsx-ExWAS_sum_stats-hgnc_id; NIHMS2069108-supplement-2.xlsx-ExWAS_sum_stats-ensembl_gene_id

Genes (9): ADH5 ATP6V1B2 BOP1 GBA1 ITSN1 MERTK NEK11 PLEKHB2 ZNF554
Column: NIHMS2069108-supplement-4.xlsx-EUR_collapsing-Gene_Symbol; NIHMS2069108-supplement-4.xlsx-EUR_collapsing-hgnc_id; NIHMS2069108-supplement-4.xlsx-EUR_collapsing-ensembl_gene_id; NIHMS2069108-supplement-6.xlsx-pan-ancestry_collapsing-Gene_Symbol; NIHMS2069108-supplement-6.xlsx-pan-ancestry_collapsing-hgnc_id; and 1 more

Paper: PMC12124131
